Paper: PMC4989457 (part 4 of 6)
Source: Rummagene, which extracts columns of genes from supplementary tables. Genes are given as human symbols even where the study used another organism, and not in the table's order.

Column: 13073_2016_339_MOESM3_ESM.xls-MITF_Q1_vs_Q4-hugo_id
Genes (1440): AASDH, AASS, ABCA2, ABCA5, ABCB9, ABCC1, ABCD3, ABCG2, ABR, ABRAXAS1, ACACB, ACADSB, ACAN, ACBD5, ACER3, ACLY, ACSL1, ACSL4, ACSL5, ACSS2, ADAM11, ADAM9, ADAMTS12, ADD3, ADORA1, AEBP1, AFF1, AGO1, AGO2, AGPS, AGTPBP1, AHCYL2, AK3, AKAP1, AKAP12, AKAP19, AKAP7, AKAP9, ALCAM, ALDH18A1, ALDH1L2, ALDH3B1, ALDH4A1, ALG6, ALKBH8, ALPK1, ALS2, AMMECR1, AMZ2, ANAPC4, ANKFY1, ANKIB1, ANKRD12, ANKRD13A, ANKRD26, ANKRD28, ANKRD50, ANKRD6, ANLN, ANO10, AOPEP, AP1B1, AP1G1, AP1S3, AP2B1, AP4E1, AP4S1, APAF1, API5, ARB2A, ARCN1, ARFGEF1, ARFGEF2, ARFIP1, ARHGAP10, ARHGAP12, ARHGAP24, ARHGAP30, ARHGAP32, ARHGAP4, ARHGAP42, ARHGAP44, ARHGAP5, ARHGAP6, ARHGEF11, ARHGEF26, ARHGEF7, ARID2, ARMC9, ARMH3, ARNT, ARNT2, ASAP1, ASB2, ASPN, ATAD1, ATAD2, ATAD2B, ATE1, ATF2, ATF7, ATF7IP, ATG16L1, ATG2A, ATG4C, ATL2, ATOSA, ATP10D, ATP11A, ATP11B, ATP11C, ATP13A3, ATP2B1, ATP2B4, ATP5F1C, ATP6V0A1, ATP8A1, ATP9A, ATRX, ATXN7L3, AURKA, AXL, B4GALT6, BAALC, BAZ2A, BAZ2B, BBS4, BBS9, BBX, BCAS3, BCL9L, BDP1, BEST1, BKGD, BLM, BLTP2, BLTP3A, BLTP3B, BMF, BMP2K, BNC2, BNIP2, BORA, BRD10, BROX, BRSK1, BTBD3, BTBD7, BTBD9, BTN2A2, BUB1, C10orf88, C12orf76, C1orf198, C1orf54, C4A, CA14, CAB39, CACNA2D4, CAD, CALCRL, CALD1, CAMKK2, CAMSAP1, CAMSAP2, CAMTA2, CAND1, CAP2, CARMIL3, CASKIN2, CASP2, CASP3, CASP8AP2, CASZ1, CBFA2T2, CCDC102B, CCDC125, CCDC138, CCDC51, CCDC69, CCDC77, CCDC82, CCDC9B, CCL28, CCNF, CCNG2, CCNJ, CCT6B, CD101, CD109, CD247, CD48, CD79B, CD99L2, CDC25A, CDC42BPA, CDC42SE2, CDC7, CDH1, CDH19, CDH3, CDK19, CDK5RAP1, CDK5RAP2, CDON, CELF2, CEMIP2, CENPP, CEP135, CEP162, CEP70, CEPT1, CFAP20DC, CHAMP1, CHD1, CHD1L, CHD3, CHD4, CHD6, CHD8, CHEK1, CHEK2, CHIC1, CHM, CHN2, CIPC, CIT, CKAP2L, CLASP2, CLCF1, CLCN5, CLCN7, CLDN7, CLDND1, CMIP, CMTR2, CNEP1R1, CNOT1, CNOT10, CNOT6, COG3, COG4, COL13A1, COMT, COPB2, COX10, CPD, CPEB4, CPLANE1, CPLX1, CPM, CPNE3, CPNE8, CPS1, CRACD, CRBN, CREB3L2, CRPPA, CSDE1, CSE1L, CTCF, CTDSPL2, CTH, CUBN, CUL1, CUL2, CUL4A, CUL4B, CWF19L1, CYB561A3, CYB561D1, CYB5R2, CYFIP1, CYP26B1, CYP4V2, DAAM1, DAPK1, DBF4, DBNDD1, DCAF17, DCAF4, DCAF7, DCLRE1C, DCP1A, DCP2, DCUN1D2, DDIAS, DDX3X, DDX6, DENND10, DENND1C, DENND2B, DENND4C, DENND5B, DEPDC1, DESI2, DGCR8, DGKD, DGKZ, DHRS13, DHX32, DHX35, DHX38, DHX40, DHX57, DIAPH1, DIAPH3, DICER1, DIP2B, DIS3L, DIXDC1, DLC1, DMTF1, DMXL1, DMXL2, DNAAF9, DNAJC16, DNAJC27, DNAJC28, DNAJC3, DNM3, DNMBP, DNMT1, DNMT3A, DNMT3B, DOCK8, DOCK9, DOK1, DOP1B, DRC9, DTNA, DTNB, DTX3L, DUS2, DUSP19, DYM, DYNC1LI2, DYNC2H1, DYRK1A, DZIP3, E2F7, EAF1, ECT2, EDARADD, EDN1, EGLN3, EIF2AK2, EIF2AK4, EIF4G2, EIF4H, ELMO2, ELP1, EML4, ENC1, ENPP2, ENTPD1, EOGT, EPAS1, EPB41, EPB41L2, EPB41L3, EPB41L5, EPS15, EPS8, EPS8L2, ERBB3, ERBIN, ERC1, ERCC4, ERLIN1, ERMP1, ESR1, ETS1, ETV5, EXD2, EXOC2, EXOC4, EXOC5, EXOC6, EZH1, FAM111A, FAM120A, FAM131B, FAM133B, FAM135A, FAM13A, FAM174B, FAM193A, FAM219A, FAM53C, FANCD2, FANCM, FAS, FASTKD3, FAXDC2, FBL, FBXL2, FBXL5, FBXO11, FBXO28, FBXW7, FCHO2, FCHSD2, FCMR, FCSK, FDFT1, FER, FES, FEZ1, FGD4, FGD6, FIGNL1, FILIP1, FKTN, FLNB, FLRT2, FLT3LG, FMO5, FNBP1, FNBP1L, FNDC3B, FOXN3, FOXO3, FOXP1, FOXRED2, FRMD4B, FRMD6, FRS2, FRYL, FTO, FYB1, G2E3, GALNT10, GAPVD1, GARIN2, GARNL3, GAS7, GASK1B, GATA2, GATA3, GCC2, GCFC2, GCH1, GCNT2, GDAP1, GDPD5, GEMIN5, GGT1, GJC1, GK, GK5, GLI3, GLMP, GMEB1, GMEB2, GMFB, GNA13, GNB4, GNE, GNS, GOLGA1, GPAM, GPD2, GPR155, GPRASP3, GPSM2, GRAP2, GSKIP, GSN, GSTA4, GSTCD, GTF2H3, GUCD1, GYG2, GYS1, GZF1, HACE1, HAUS6, HBP1, HDAC6, HDAC9, HEATR1, HECTD1, HECTD2, HELLS, HERC1, HERC3, HERC5, HES6, HID1, HIP1, HIPK1, HMBOX1, HMGB1, HMGCR, HMGCS1, HMMR, HNRNPUL1, HPGD, HPS3, HPS5, HR, HSD11B1L, HSD17B4, HSDL2, HSF2BP, HSP90B1, HSPA1L, HSPA4L, HSPG2, HYAL2, IARS1, IBTK, IDI1, IFNGR1, IFNLR1, IFT122, IFT140, IFT172, IFT56, IFT88, IKBKB, IL16, IL17RE, IL1B, INCENP, INPP4A, INPP5B, INPP5F, INTS14, INTS2, INTS7, IP6K1, IPO8, IQCE, IQGAP1, IQGAP2, IQSEC2, IRAK4, IREB2, IRF4, IRGQ, ITCH, ITGA6, ITGAV, ITGB1, ITGB7, ITSN1, JAK1, JAM2, JAML, JDP2, KANK2, KANSL1L, KANSL3, KAT7, KBTBD4, KCNAB2, KCNIP2, KCNJ14, KCNK7, KCTD20, KCTD9, KDM2B, KDM3A, KDM4B, KDM4C, KDM7A, KHDC4, KIAA0319L, KIAA0753, KIAA0930, KIAA1549, KIAA1755, KIF11, KIF13B, KIF14, KIF15, KIF16B, KIF1B, KIF20B, KIF21A, KIF26B, KIF2C, KIF3A, KIF3B, KIF5C, KIFAP3, KLC3, KLF11, KLHDC1, KLHL2, KLHL20, KLHL8, KMT2E, KPNA6, KREMEN1, KRT8, LAMA1, LAMB3, LANCL1, LARP4, LARS1, LARS2, LATS1, LATS2, LDLR, LDLRAP1, LEMD3, LETM2, LGR4, LIG4, LIMA1, LIMK1, LIMK2, LIMS1, LIMS2, LIN54, LIN7C, LIPA, LMBRD1, LMLN, LNPK, LNX1, LOXL3, LPCAT3, LPIN1, LRBA, LRIG3, LRP12, LRRC37A3, LRRC37B, LRRC8D, LYPD1, LYPLA1, MACF1, MAD1L1, MAFG, MAGI3, MAGT1, MALT1, MAML3, MANBA, MANSC1, MAP2K4, MAP2K5, MAP3K7CL, MAP4, MAP4K3, MAPKAPK3, MAPKBP1, MARCHF7, MARF1, MBNL1, MBNL2, MBOAT1, MBP, MBTPS1, MCF2L, MCMDC2, MCOLN2, MCPH1, MDM2, MDM4, MED1, MED12, MED23, METAP1, MFAP3, MFAP3L, MFF, MFN2, MFSD1, MFSD8, MGA, MGME1, MIB1, MICAL1, MICU1, MID1, MIER3, MINDY2, MINDY3, MIOS, MITF, MKNK2, MKRN2, MLLT3, MME, MMP19, MMS22L, MNMIP1, MOB3A, MORC4, MRTFA, MRTFB, MSH6, MSL2, MSR1, MSRB3, MTA2, MTCL2, MTDH, MTERF1, MTERF2, MTF2, MTFR1, MTHFR, MTM1, MTMR10, MTMR9, MTR, MTREX, MTRR, MTUS1, MXD1, MYBL1, MYEF2, MYLK, MYO10, MYO18A, MYO1C, MYO5A, MYO9A, MZF1, NAA35, NADK, NADK2, NAGS, NAPB, NAPG, NAT10, NAV1, NAV3, NBEA, NBPF3, NCAPD2, NCAPD3, NCEH1, NCKAP5, NCKAP5L, NCOA1, NCOA3, NCOA4, NCOA7, NCSTN, NDRG3, NEDD1, NEDD4L, NEK6, NEK9, NEMF, NEMP1, NET1, NETO2, NF1, NF2, NFIA, NFIC, NFRKB, NHSL1, NIN, NIPA1, NIPBL, NKIRAS1, NMD3, NME6, NNT, NOL11, NOSTRIN, NPAT, NPC1, NPLOC4, NR2F2, NR4A3, NRAS, NRDC, NRDE2, NSF, NT5C2, NUBPL, NUDT12, NUMB, NUP155, NUP214, NUP50, NUP58, NUP98, NXPE3, NXT2, OCRL, OGDH, OGT, OLFML2A, ORC1, OSBPL1A, OSBPL8, OSGIN2, P2RX7, P4HA3, PADI2, PALS1, PAPOLA, PAPOLG, PAQR3, PARN, PARP14, PARPBP, PASK, PAX6, PBLD, PBRM1, PC, PCCA, PCDH18, PCMTD1, PCNX1, PCYT2, PDE3B, PDE4D, PDE5A, PDE7A, PDE8A, PDLIM5, PDPK1, PDSS2, PDZRN3, PELI3, PEX1, PFKM, PGAP1, PGAP6, PHF3, PHF6, PHIP, PHTF2, PI4KB, PIGA, PIGB, PIGN, PIGW, PIK3AP1, PIK3C2A, PIK3C2B, PIK3C3, PIK3R1, PIK3R3, PIP5K1A, PITPNB, PITRM1, PKD1L1, PKD2, PKIG, PKN2, PKNOX2, PLA2G15, PLA2G4A, PLCB3, PLCD4, PLCL1, PLEC, PLEKHA2, PLEKHA5, PLEKHA8, PLEKHG3, PLEKHG4, PLEKHH1, PLEKHM1, PLEKHO2, PLK4, PLXNA1, PLXNA2, PLXNC1, PMEPA1, PMS1, PNPLA7, PNPLA8, PNPO, POGK, POGZ, POLE, POLE2, POLK, POLQ, POLR2B, POLR3B, POLR3E, POP1, POPDC2, POT1, POU2F2, PPARD, PPARG, PPARGC1B, PPFIA1, PPFIBP1, PPFIBP2, PPIP5K2, PPME1, PPP1R12A, PPP1R9A, PPP2R5D, PPP3CA, PPP4R3B, PPP6R3, PRDM10, PRDM2, PREX1, PRIMPOL, PRKAB2, PRKAG2, PRKCH, PRKCI, PRMT3, PRMT9, PROSER1, PRRC2B, PSAP, PSD3, PSMD2, PTBP1, PTBP2, PTCD2, PTCH1, PTK2, PTK2B, PTPA, PTPDC1, PTPN13, PTPN23, PTPN4, PTPRB, PTPRG, PTPRM, PTPRZ1, PUM1, PUM2, PXYLP1, PYROXD1, QTRT2, R3HCC1L, RAB17, RAB23, RAB27A, RAB30, RABGAP1L, RAD54L, RAD54L2, RAI14, RALB, RALGAPA1, RALGAPB, RAP1GAP, RASA1, RASA3, RASGRP2, RASGRP3, RASSF2, RASSF8, RAVER2, RBL2, RBM26, RBM33, RBM41, RBPJ, RBSN, RC3H2, RCAN2, RCBTB2, RDX, RELCH, RERE, RESF1, REST, RFWD3, RGPD4, RGS19, RGS20, RGS3, RHOBTB1, RIC1, RICTOR, RIN3, RLF, RNASEL, RNF14, RNF168, RNF170, RNF185, RNF213, RNF216, RNF38, RNF6, RNGTT, RNMT, RO60, RPH3AL, RPRD1B, RPS24, RPS6KA1, RPS6KB1, RPS6KC1, RPTOR, RRAS2, RRN3, RSPH3, RTKN2, RTN1, RTN4R, RTTN, RUFY2, RUNDC1, RUNX1, S100A13, S100A16, SACM1L, SAMD11, SAMD9, SAMD9L, SANBR, SASH1, SASS6, SATB2, SBF2, SBNO2, SCAF4, SCAI, SCAMP1, SCAMP5, SCFD1, SCIMP, SCOC, SCUBE3, SEC14L1, SEC16A, SEC24A, SEC61A1, SEC61A2, SECISBP2, SECISBP2L, SECTM1, SEMA4F, SEMA6A, SEMA6D, SENP2, SENP7, SEPSECS, SEPTIN3, SEPTIN8, SEPTIN9, SERINC1, SERPINA3, SERPINB9, SETX, SFMBT2, SFXN3, SGCD, SGMS2, SGPL1, SH2D2A, SH3BGR, SH3BP2, SH3BP4, SH3PXD2A, SHC1, SHC4, SHOC2, SHROOM2, SIAH1, SIDT2, SIGIRR, SIK3, SINHCAF, SIPA1L1, SIPA1L2, SIRPB1, SIRT1, SKAP1, SKAP2, SKIC2, SKP2, SLC10A7, SLC11A2, SLC12A2, SLC12A6, SLC16A10, SLC17A5, SLC18B1, SLC19A1, SLC19A2, SLC20A2, SLC23A2, SLC24A1, SLC25A25, SLC25A30, SLC25A36, SLC25A44, SLC25A45, SLC26A11, SLC29A1, SLC2A11, SLC30A6, SLC35A3, SLC35B4, SLC35D4, SLC37A3, SLC38A2, SLC38A9, SLC39A10, SLC41A1, SLC44A3, SLC45A2, SLC4A7, SLC6A15, SLC9A1, SLC9A6, SLC9A8, SLC9B2, SLCO4A1, SLF1, SLITRK2, SMAD3, SMAP2, SMARCA2, SMARCA4, SMARCAD1, SMARCC1, SMC2, SMC5, SMCHD1, SMG6, SNCA, SND1, SNRK, SNRNP200, SNX10, SNX13, SNX14, SOCS6, SORBS3, SOS2, SOX10, SP1, SPACA9, SPAST, SPATA7, SPEN, SPIRE1, SPRED2, SPTB, SPTBN1, SRBD1, SRCAP, SRGAP1, SRP68, SRPK1, SRPK2, ST3GAL3, ST6GAL1, ST6GALNAC3, STAG2, STAG3, STAT2, STAT3, STAT5A, STAT6, STAU2, STEAP4, STIM1, STK35, STK38L, STK4, STRA6, STRIP2, STRN, STRN3, STX2, STXBP4, SUCLG2, SUCO, SUFU, SUGCT, SUPT16H, SUZ12, SYNE1, SYNGR2, SYNJ1, SYNM, SYTL1, SYTL2, SYTL4, TAB2, TACC1, TAF1, TANC1, TAOK2, TAPT1, TARS1, TASOR, TASOR2, TBC1D13, TBC1D14, TBC1D16, TBC1D19, TBC1D22B, TBC1D23, TBC1D4, TBCK, TBL1XR1, TBXAS1, TCEA1, TDG, TDRD7, TEAD1, TECPR2, TEF, TENT4A, TERF1, TESK2, TET2, TEX10, TFAP2A, TFRC, TGFA, TGFBR1, TGFBR3, TGM2, THADA, THEM4, TIAM1, TIAM2, TIMM50, TLK1, TLN2, TLR3, TM6SF1, TMC6, TMC8, TMEM131L, TMEM135, TMEM144, TMEM168, TMEM260, TMEM62, TMEM63B, TMEM79, TMEM94, TNKS, TNPO1, TNPO2, TNRC6A, TNS1, TOGARAM1, TOM1L2, TOP3A, TOP3B, TOPORS, TP53BP2, TPD52L2, TPK1, TPM1, TRAF1, TRAF3IP2, TRAF3IP3, TRAF5, TRAPPC11, TRIM33, TRIM37, TRIM5, TRIM68, TRIP11, TRIP12, TRMT9B, TRPM7, TRPV1, TSLIG3A, TSPAN4, TTBK2, TTC13, TTC19, TTC21A, TTC33, TTC39A, TTC7A, TTN, TTPAL, TUBGCP2, TUG1, TUT7, TXNDC16, TYW1, UBA3, UBAP2, UBE2W, UBE3D, UBR2, UBR3, UBR5, UBXN4, UEVLD, UGGT2, UGP2, UHRF1, ULK4, UNC5B, UPF1, USP16, USP22, USP28, USP3, USP32, USP33, USP37, USP40, USP7, USPL1, VAV3, VCL, VLDLR, VMP1, VPS41, VPS50, VPS54, VRK2, VXN, WAPL, WARS2, WASHC4, WASHC5, WDFY3, WDHD1, WDR19, WDR35, WDR37, WDR44, WDR48, WDR5, WDR59, WDR6, WDR73, WDR75, WEE1, WRN, WWC2, WWP2, XIAP, XPO1, XPO7, XRCC3, XRCC6, XRN1, XRN2, YES1, YTHDF3, YY1AP1, ZBED11, ZBED8L, ZBTB10, ZBTB20, ZBTB22, ZBTB24, ZBTB40, ZBTB43, ZBTB49, ZDHHC13, ZDHHC5, ZDHHC7, ZDHHC8, ZEB2, ZFAT, ZFP1, ZFP30, ZFP64, ZFR, ZFX, ZFYVE16, ZFYVE19, ZFYVE26, ZGRF1, ZKSCAN1, ZMAT3, ZMYM4, ZMYM6, ZMYND11, ZNF106, ZNF12, ZNF134, ZNF136, ZNF140, ZNF141, ZNF143, ZNF146, ZNF17, ZNF2, ZNF211, ZNF260, ZNF274, ZNF277, ZNF33B, ZNF35, ZNF398, ZNF417, ZNF430, ZNF445, ZNF45, ZNF461, ZNF502, ZNF507, ZNF532, ZNF540, ZNF548, ZNF549, ZNF561, ZNF562, ZNF565, ZNF566, ZNF57, ZNF611, ZNF615, ZNF619, ZNF621, ZNF623, ZNF627, ZNF644, ZNF680, ZNF689, ZNF7, ZNF74, ZNF75D, ZNF772, ZNF791, ZNF805, ZNF823, ZNF875, ZNF90, ZSCAN20, ZSCAN22, ZSCAN31, ZWILCH, ZYG11B

Column: 13073_2016_339_MOESM3_ESM.xls-MITF_D1_vs_D10-hugo_id
Genes (1747): A2M, AACS, AASDH, AASS, ABCA5, ABCA7, ABCB9, ABCC1, ABCC4, ABCD1, ABCD3, ABCG1, ABHD3, ABI3BP, ABL2, ABR, ABRAXAS1, ACACB, ACADM, ACADSB, ACBD5, ACE, ACER3, ACLY, ACOT7, ACP5, ACSL1, ACSL3, ACSL5, ACTN4, ADAM10, ADAM11, ADAM9, ADAMTS12, ADCY1, ADD3, ADGRB2, ADGRD1, ADGRE2, ADGRF5, ADK, ADORA1, ADPRH, AEBP1, AFF1, AGO1, AGTPBP1, AHCYL2, AHI1, AKAP12, AKAP19, AKAP7, AKAP9, AKIP1, ALCAM, ALDH18A1, ALDH1L2, ALDH4A1, ALG10B, ALG6, ALKBH8, ALPK1, ALS2, ALS2CL, AMOTL1, AMPD2, AMZ2, ANAPC16, ANGPTL4, ANK2, ANKFY1, ANKIB1, ANKRD13A, ANKRD26, ANKRD50, ANLN, ANO10, AOPEP, AP1B1, AP1G1, AP1G2, AP2B1, AP3D1, AP4B1, AP4E1, AP4S1, APAF1, APBB2, APC, APH1A, API5, APLP2, APOBEC3F, ARB2A, ARCN1, ARFGEF1, ARFGEF2, ARFIP1, ARHGAP10, ARHGAP21, ARHGAP24, ARHGAP27, ARHGAP30, ARHGAP32, ARHGAP4, ARHGAP44, ARHGAP5, ARHGAP6, ARHGEF10L, ARHGEF11, ARHGEF26, ARHGEF28, ARHGEF7, ARHGEF9, ARID2, ARIH2, ARMC9, ARMH3, ARNT, ARNT2, ASAP1, ASAP2, ASB2, ASPH, ASPN, ASRGL1, ATAD2B, ATE1, ATF2, ATF7, ATF7IP2, ATG16L1, ATG2A, ATL2, ATOH8, ATOSA, ATP10D, ATP11A, ATP11B, ATP11C, ATP13A1, ATP13A3, ATP2B1, ATP2B4, ATP5F1C, ATP6V0A1, ATP8A1, ATP9A, ATP9B, ATXN10, AXL, B3GALNT1, B4GALT6, BAALC, BAIAP3, BAZ2A, BAZ2B, BBS4, BBS9, BBX, BCAN, BCAS3, BCL2L11, BCL2L13, BCL6, BCL9L, BCS1L, BDP1, BEST1, BID, BKGD, BLM, BLTP2, BLTP3A, BLTP3B, BMP2K, BNC2, BOC, BORA, BRD10, BRD8, BTBD3, BTBD7, BTBD9, BTN2A2, C12orf76, C17orf67, C19orf25, C1QTNF1, C1orf54, C20orf96, C3orf18, C4orf33, CA14, CABLES1, CACFD1, CACNA1H, CACNA2D2, CACNA2D4, CACNB3, CAD, CALD1, CAMKK2, CAMSAP1, CAMSAP2, CAMTA2, CAND1, CAP2, CARMIL3, CASKIN2, CASP10, CASP2, CASP3, CASZ1, CBFA2T2, CBLB, CBX5, CCDC120, CCDC121, CCDC138, CCDC51, CCDC69, CCDC77, CCDC78, CCDC9B, CCL28, CCNF, CCNL2, CCNT2, CCSER2, CCT6B, CD109, CD276, CD36, CD4, CD48, CD72, CD79B, CD99L2, CDC25A, CDC25C, CDC42BPA, CDC42SE2, CDC7, CDH1, CDH11, CDH19, CDH3, CDK10, CDK14, CDK18, CDK19, CDK20, CDK5RAP1, CDK5RAP2, CDK8, CDON, CEACAM1, CELF2, CEMIP2, CENPA, CENPL, CEP15, CEP162, CEP170, CEP350, CEP70, CEP76, CEP78, CEP85, CEP95, CEPT1, CFAP20DC, CHAMP1, CHD1, CHD1L, CHD3, CHD4, CHD6, CHD8, CHD9, CHM, CHN2, CHPF2, CIT, CKAP2, CKAP5, CLASP1, CLASP2, CLCF1, CLCN5, CLCN7, CLDN15, CLDN7, CLIP1, CLU, CMKLR1, CMTR2, CNOT1, CNOT10, CNOT2, CNOT6, COASY, COG3, COG4, COL11A2, COL13A1, COL14A1, COL6A3, COLGALT2, COMT, COPB2, CPD, CPEB4, CPLX1, CPM, CPNE3, CPNE5, CPNE8, CPS1, CRACD, CREB1, CREBBP, CRPPA, CRTAP, CSAD, CSDE1, CSE1L, CSNK1G3, CSTF1, CSTF3, CTCF, CTH, CTSS, CUBN, CUL1, CUL4B, CUL7, CUL9, CUX1, CWF19L1, CXXC5, CYB561A3, CYB5R2, CYBB, CYBC1, CYFIP1, CYP26B1, CYP27B1, CYP4V2, CYTH1, CYTH3, DAAM1, DAPK1, DBF4, DBNDD1, DCAF17, DCAF4, DCAF7, DCLK1, DCP1A, DCP2, DDIAS, DDX24, DDX3X, DDX42, DDX6, DENND1C, DENND2B, DENND4C, DENND5B, DESI2, DET1, DGCR8, DGKD, DGKZ, DHRS13, DHX32, DHX33, DHX35, DHX38, DHX57, DHX9, DIAPH1, DIAPH2, DIAPH3, DICER1, DIP2B, DIPK1B, DIS3L, DLC1, DMAC2L, DMXL1, DMXL2, DNAAF9, DNAJA4, DNAJC16, DNAJC28, DNAJC3, DNASE1L1, DNM3, DNMBP, DNMT1, DNMT3A, DNMT3B, DOCK11, DOCK2, DOCK7, DOCK8, DOCK9, DOK1, DOP1B, DPY19L2, DRC9, DSE, DTL, DTNA, DTNB, DTX2, DTX3L, DUS2, DYNC1LI2, DYNC2H1, DYRK1A, DZIP3, E2F7, EAF1, ECHDC1, ECT2, EDA2R, EDARADD, EDRF1, EFEMP2, EGFL7, EGFLAM, EGLN3, EGR2, EGR3, EIF2AK4, EIF4G2, ELMO2, ELP1, EMILIN1, EML4, EMSY, ENDOV, ENOSF1, ENPP2, ENTPD1, ENTPD5, EOGT, EP400, EPAS1, EPB41, EPB41L1, EPB41L2, EPB41L3, EPB41L5, EPN2, EPS15, EPS8, EPS8L2, ERBB2, ERBB3, ERBIN, ERC1, ERCC1, ERCC4, ERLIN1, ERMARD, ERMP1, ESR1, ETS1, ETV1, ETV5, EXOC2, EXOC4, EXOC6, EZH1, EZR, FAH, FAM111A, FAM120A, FAM120C, FAM131B, FAM135A, FAM13A, FAM174B, FAM193A, FAM216A, FAM219A, FAM228B, FAM78B, FAM81A, FANCD2, FANCM, FASTKD3, FAT2, FAXDC2, FBL, FBXL16, FBXL2, FBXL5, FBXO11, FBXO28, FBXO43, FBXO7, FBXW7, FCGR3A, FCHO2, FCHSD2, FCMR, FCSK, FDFT1, FER, FES, FEZ1, FGD4, FGD6, FGFR4, FHL1, FIGNL1, FKTN, FLNA, FLNB, FLRT2, FLT3LG, FLVCR2, FMNL1, FMO5, FN1, FNBP1, FNBP1L, FNDC3B, FOXN3, FOXO3, FOXP1, FOXP3, FOXRED2, FRMD4B, FRMD6, FRMD8, FRS2, FRYL, FXR1, FYB1, FZD3, G3BP1, GAK, GANAB, GAPVD1, GARIN2, GARNL3, GAS7, GASK1B, GATA2, GBA2, GCC2, GCH1, GCNT2, GDAP1, GDPD5, GFI1, GGT1, GHDC, GJC1, GK, GK5, GLB1L, GLG1, GLI3, GLMP, GMEB1, GMEB2, GMFB, GMPPA, GNA13, GNB4, GNE, GNS, GOLGA1, GOLGA8A, GPC2, GPD2, GPNMB, GPR155, GPR161, GPR19, GPR85, GPRASP3, GPSM2, GPX3, GRAP2, GREB1, GSKIP, GSN, GTF2H2C, GUCD1, GUK1, GXYLT1, GYG2, GYS1, GZF1, H4C16, HACE1, HAUS6, HCFC1R1, HCST, HDAC11, HDAC6, HEATR1, HEATR5B, HEATR6, HECTD1, HECTD2, HECW2, HELLS, HELQ, HERC1, HERC3, HES6, HFE, HID1, HIP1, HIPK1, HLTF, HMGB1, HMGCR, HMGCS1, HNMT, HPGD, HPS3, HPS5, HR, HSD11B1L, HSD17B4, HSDL2, HSF2BP, HSP90AB1, HSP90B1, HSPA1L, HSPG2, HYAL2, IARS1, IBTK, IDE, IDI1, IFRD1, IFT122, IFT172, IFT56, IFT81, IFT88, IKBKB, IL16, IL17RE, IL1B, IL33, INCENP, ING1, ING2, INPP4A, INPP5B, INPP5F, INTS14, INTS2, INTS3, IP6K1, IPO8, IQCE, IQCK, IQGAP1, IQGAP2, IQSEC2, IRAG1, IRAK4, IREB2, IRF4, IST1, ITGA6, ITGAV, ITGB1, ITPRID2, ITSN1, JAK1, JAM2, JDP2, KANK1, KANK2, KANSL1L, KANSL3, KAT7, KBTBD4, KCNAB2, KCNIP2, KCNIP4, KCNJ14, KCNK7, KCTD20, KDM2A, KDM2B, KDM3A, KDM3B, KDM4B, KDM4C, KDM6A, KDM7A, KHDC4, KIAA0319L, KIAA0586, KIAA0753, KIAA0930, KIAA1549, KIAA1755, KIDINS220, KIF13B, KIF15, KIF16B, KIF17, KIF1B, KIF21A, KIF26B, KIF2C, KIF3A, KIF3B, KIF6, KIFAP3, KITLG, KLC3, KLF11, KLHDC1, KLHL20, KLHL8, KMT2E, KPNA6, KPNB1, KREMEN1, KRT10, KRT8, L3MBTL4, LAMA1, LANCL1, LARP4, LARS1, LARS2, LAT2, LATS1, LCP1, LDLRAD2, LDLRAD4, LETM2, LGI4, LGR4, LIG4, LILRB4, LIMA1, LIMCH1, LIMK1, LIMK2, LIMS2, LIPA, LMBRD1, LMLN, LNPK, LNX1, LOXL3, LPAR2, LPCAT3, LPIN1, LPIN3, LRBA, LRP2BP, LRRC37A, LRRC37A3, LRRC37B, LRRC8D, LRRFIP1, LRRK2, LRSAM1, LSR, LYN, LYPD1, LYPLA1, LYSET, LZTS2, MACF1, MAD1L1, MAGI3, MAGT1, MAL, MALT1, MAML3, MANBA, MANEAL, MANSC1, MAP2K5, MAP3K4, MAP3K9, MAP4, MAP4K3, MAP7, MAPKBP1, MARCHF7, MARF1, MBNL1, MBNL2, MBOAT1, MBP, MBTPS1, MCCC1, MCF2L, MCM3AP, MCMDC2, MCOLN2, MDM2, MDM4, MECOM, MED1, MED12, MED23, MEF2A, MELK, MERTK, METAP1, METTL8, MFAP3, MFAP3L, MFF, MFN2, MFSD6, MFSD8, MGA, MGAT5B, MGME1, MIA2, MICAL1, MICB, MICU1, MID1, MIER3, MIGA2, MINAR1, MINDY2, MINDY3, MINK1, MIOS, MITF, MKLN1, MKNK2, MLPH, MLST8, MME, MMP19, MMS22L, MNMIP1, MNS1, MORC4, MORN1, MPI, MRGPRF, MRTFA, MRTFB, MSH2, MSH6, MSL2, MSL3, MSMO1, MSR1, MSRB3, MST1R, MSTO1, MTCL2, MTERF1, MTERF2, MTF2, MTFR1, MTHFR, MTM1, MTMR10, MTMR9, MTOR, MTR, MTREX, MTRFR, MTRR, MTSS1, MTUS1, MVB12B, MX1, MX2, MXD3, MXI1, MYEF2, MYLK, MYO10, MYO18A, MYO1B, MYO1C, MYO1G, MYO5A, MZF1, NAA35, NAGS, NAPB, NAPG, NASP, NAT1, NAT10, NAV1, NAV2, NAV3, NAXD, NBAS, NBEA, NBEAL2, NBPF3, NCALD, NCAPD2, NCAPD3, NCAPG2, NCEH1, NCK1, NCKAP1L, NCKAP5, NCKAP5L, NCOA1, NCOA3, NCOA4, NCOA7, NCSTN, NDRG3, NEDD1, NEDD4L, NEK3, NEK4, NEK9, NEMF, NEMP1, NEO1, NET1, NF1, NF2, NFIA, NFIB, NFIC, NFIX, NFRKB, NHLRC3, NHSL1, NID1, NIN, NIPBL, NKIRAS1, NLRC5, NME6, NNT, NOSTRIN, NPAT, NPC1, NPL, NPLOC4, NPR1, NR2F2, NR4A3, NR5A2, NRAS, NRCAM, NRDC, NRDE2, NSD2, NSF, NSUN2, NT5C2, NUBPL, NUDT4, NUFIP2, NUMB, NUP153, NUP155, NUP214, NUP58, NUP93, NUP98, NXPE3, NXT2, OCRL, OGA, OGDH, OGT, OLFML1, OLFML2A, OSBPL1A, OSBPL8, OSCP1, P2RX7, P4HA3, PACS1, PACSIN2, PADI2, PAIP1, PAN2, PAN3, PAPOLA, PAQR3, PARN, PARP11, PARP14, PARP8, PARP9, PARPBP, PBLD, PBRM1, PCBP3, PCCB, PCDH1, PCDH17, PCDH18, PCID2, PCMTD1, PCNX1, PCNX3, PCOLCE, PCYT2, PDCL, PDE1B, PDE2A, PDE3B, PDE4B, PDE4D, PDE4DIP, PDE5A, PDE7A, PDE8A, PDE9A, PDLIM4, PDLIM5, PDPK1, PDPN, PDSS2, PDZRN3, PEX1, PEX11A, PFDN6, PFKM, PGAP1, PHACTR1, PHACTR4, PHF3, PHF6, PHF8, PHIP, PHKA2, PI4KA, PI4KB, PIGA, PIGG, PIGN, PIK3AP1, PIK3C2A, PIK3C2B, PIK3R1, PIK3R3, PIP5K1A, PITPNB, PITRM1, PKD1L1, PKD2, PKIG, PKN2, PKNOX2, PLA1A, PLA2G15, PLA2G6, PLB1, PLCB3, PLCD4, PLCL1, PLD1, PLEC, PLEKHA2, PLEKHA4, PLEKHA5, PLEKHA8, PLEKHG3, PLEKHG4, PLEKHG5, PLEKHH1, PLEKHM1, PLEKHO2, PLP1, PLSCR1, PLXNA1, PLXNA2, PLXNC1, PLXND1, PMEL, PMEPA1, PMM2, PNMA8A, PNPLA8, PODN, POGK, POGZ, POLD4, POLE, POLH, POLI, POLK, POLQ, POLR1A, POLR1B, POLR2B, POLR3B, POMT1, POPDC2, POR, PORCN, POU2F2, PPARD, PPARGC1B, PPFIA1, PPFIBP1, PPFIBP2, PPIP5K2, PPME1, PPP1R12A, PPP1R9A, PPP2R3A, PPP3CA, PPP4R3B, PPP6R3, PRDM10, PRDM2, PRELP, PREX1, PRIMPOL, PRKAB2, PRKAG2, PRKCH, PRKCI, PRKCZ, PRKDC, PRMT7, PRMT9, PROSER1, PRP4K, PRPF3, PRR16, PRR29, PRRC2B, PRRC2C, PRRT2, PRUNE2, PSAP, PSD3, PSD4, PSMD2, PSTPIP1, PTBP1, PTBP2, PTCH1, PTGIS, PTK2, PTK7, PTPA, PTPDC1, PTPN13, PTPN23, PTPRB, PTPRE, PTPRG, PTPRM, PTPRZ1, PUM1, PUM2, QRICH2, QTRT2, R3HCC1L, RAB17, RAB27A, RABEP1, RABGAP1L, RAD23B, RAD54L, RAD54L2, RAI14, RAI2, RALGAPA1, RALGAPB, RALGPS2, RAP1GAP, RARG, RASA1, RASAL2, RASGRP2, RASL12, RASSF2, RAVER2, RBBP8, RBL2, RBM26, RBM33, RBM47, RBSN, RC3H1, RC3H2, RCAN2, RCBTB2, RCCD1, RELCH, REPS2, RERE, RESF1, RFWD3, RGPD4, RGS14, RGS19, RGS20, RHOBTB1, RIC1, RICTOR, RIN3, RIOK3, RIPOR2, RLF, RNASEL, RNF121, RNF123, RNF170, RNF185, RNF213, RNF216, RNF38, RNF6, RNMT, RO60, RPH3AL, RPL3, RPS24, RPS6KA1, RPS6KA2, RPS6KC1, RPTOR, RRN3, RTN1, RTN2, RTN4R, RTTN, RUFY2, RUNX1, S100A13, S100A16, SACM1L, SAMD11, SAMD9, SAMD9L, SANBR, SASH1, SASS6, SATB2, SBF2, SBNO2, SCAF4, SCAMP5, SCAP, SCARB1, SCN4B, SCUBE3, SEC14L1, SEC23IP, SEC24C, SEC61A1, SECISBP2, SECISBP2L, SEMA3C, SEMA4F, SEMA6A, SEMA6D, SENP2, SEPSECS, SEPTIN3, SEPTIN8, SEPTIN9, SERINC1, SERPINB9, SERPINF2, SETD2, SETD5, SETD6, SETX, SFMBT2, SGCD, SGPL1, SH2D2A, SH3BGR, SH3BP2, SH3BP4, SH3BP5, SH3PXD2A, SHC1, SHC4, SHISA5, SHOC2, SHROOM2, SIAH1, SIDT2, SIGIRR, SIK3, SIL1, SIN3B, SINHCAF, SIPA1L1, SIPA1L2, SIRPB1, SIRT1, SKA1, SKAP2, SKIC2, SKP2, SLAMF7, SLC11A2, SLC12A6, SLC13A3, SLC15A2, SLC16A10, SLC16A4, SLC17A5, SLC18B1, SLC19A2, SLC1A4, SLC20A2, SLC23A2, SLC25A25, SLC25A30, SLC25A36, SLC25A44, SLC25A45, SLC29A1, SLC2A11, SLC30A6, SLC35B4, SLC35G2, SLC37A2, SLC37A3, SLC38A2, SLC39A10, SLC41A1, SLC44A3, SLC45A2, SLC47A1, SLC49A3, SLC4A7, SLC61A1, SLC6A12, SLC6A15, SLC6A6, SLC7A8, SLC8A1, SLC9A1, SLC9A6, SLC9A8, SLC9B2, SLCO2A1, SLCO4A1, SLF1, SLFN13, SLITRK2, SMAD3, SMAD5, SMARCA4, SMARCAD1, SMARCC1, SMARCC2, SMARCD1, SMC2, SMC5, SMCHD1, SMCO4, SMG6, SMPD4, SMPDL3A, SNCA, SND1, SNRK, SNRNP200, SNX1, SNX10, SNX13, SNX14, SNX30, SOCS6, SORBS1, SORBS2, SORBS3, SORCS2, SOS1, SOS2, SOX10, SP1, SPACA9, SPAST, SPATA24, SPATA7, SPEN, SPIN3, SPIRE1, SPRED2, SPRYD4, SPTAN1, SPTB, SPTBN1, SRBD1, SRCAP, SRCIN1, SRGAP1, SRGAP3, SRP68, SRPK1, SRPK2, SRRT, SSH1, ST3GAL3, ST3GAL6, ST6GAL1, ST6GALNAC3, STAG2, STAG3, STARD13, STAT2, STAT3, STAT5A, STAT6, STAU2, STEAP4, STK24, STK32C, STK35, STK36, STK38L, STK4, STRA6, STRIP2, STRN, STRN3, STX17, STX2, SUCO, SUFU, SUGCT, SUGP2, SUPT16H, SUPT7L, SUV39H2, SWT1, SYNE1, SYNGR2, SYNJ1, SYNM, SYTL2, SYTL4, TAB2, TAF1, TAF8, TANC1, TANK, TAOK2, TAPT1, TARS1, TASOR2, TBC1D13, TBC1D14, TBC1D16, TBC1D19, TBC1D22B, TBC1D23, TBC1D4, TBCD, TBCK, TBL1XR1, TCP11L1, TDP1, TDRD7, TEAD1, TECPR2, TENT4A, TEP1, TERF1, TESK2, TEX10, TFAP2A, TFAP2C, TFRC, TGFA, TGFBR1, TGFBR3, TGFBRAP1, TGM2, THADA, THEM4, THOC5, THOP1, THSD1, TIAM2, TIMM50, TLK1, TLN2, TLR4, TM7SF2, TM9SF4, TMC4, TMC6, TMC8, TMEM108, TMEM117, TMEM131, TMEM131L, TMEM135, TMEM144, TMEM168, TMEM201, TMEM217, TMEM260, TMEM45A, TMEM63B, TMEM79, TMEM80, TMEM94, TMPO, TMTC1, TMTC4, TNC, TNK2, TNKS, TNPO1, TNPO2, TNRC6A, TNRC6B, TNRC6C, TNS1, TOGARAM1, TOM1L2, TOP2B, TOP3A, TOP3B, TOR1AIP2, TP53BP1, TP53BP2, TPCN1, TPD52L2, TPK1, TPM1, TPM4, TPRKB, TRAF1, TRAF3IP2, TRAF3IP3, TRAF5, TRAPPC11, TRIM33, TRIM37, TRIM5, TRIM68, TRIP12, TRIT1, TRMT9B, TRPM7, TRPV4, TRRAP, TSC1, TSEN15, TSEN34, TSLIG3A, TSPAN4, TTC13, TTC19, TTC21A, TTC39A, TTN, TTPAL, TUBGCP2, TUG1, TUT7, TXNDC16, TYK2, TYW1, UBAP2, UBE2J1, UBE2Q2, UBE3B, UBE3D, UBR2, UBR3, UBR5, UBXN4, UEVLD, UGGT2, UHRF1, ULK4, UPF1, UQCC1, UQCC6, USP10, USP16, USP22, USP28, USP3, USP32, USP33, USP37, USP40, USP53, USPL1, UTP15, UVRAG, VAMP7, VANGL1, VARS1, VAV3, VCAN, VCL, VLDLR, VMP1, VPS13A, VPS45, VPS50, VPS54, VXN, WAPL, WASHC2C, WASHC4, WASHC5, WBP1L, WDFY3, WDHD1, WDR11, WDR19, WDR35, WDR37, WDR48, WDR59, WDR6, WDR73, WDR75, WNT4, WWC1, WWC2, WWP2, XIAP, XPO1, XPO7, XRCC3, XRCC4, XRCC6, XRN1, XRN2, XRRA1, YAF2, YTHDF3, YY1AP1, ZBED11, ZBTB20, ZBTB22, ZBTB24, ZBTB4, ZBTB40, ZBTB43, ZBTB49, ZCCHC10, ZDHHC14, ZDHHC5, ZDHHC7, ZDHHC8, ZEB2, ZFAND1, ZFAND4, ZFAT, ZFP1, ZFP30, ZFP64, ZFR, ZFTRAF1, ZFX, ZFYVE1, ZFYVE16, ZFYVE19, ZFYVE26, ZGRF1, ZIK1, ZKSCAN1, ZMIZ2, ZMYM1, ZMYM2, ZMYM4, ZMYND8, ZNF106, ZNF12, ZNF134, ZNF140, ZNF141, ZNF17, ZNF2, ZNF202, ZNF256, ZNF260, ZNF273, ZNF274, ZNF33B, ZNF341, ZNF398, ZNF417, ZNF43, ZNF445, ZNF45, ZNF468, ZNF493, ZNF506, ZNF507, ZNF516, ZNF521, ZNF532, ZNF540, ZNF544, ZNF549, ZNF561, ZNF562, ZNF565, ZNF608, ZNF619, ZNF621, ZNF644, ZNF680, ZNF689, ZNF7, ZNF717, ZNF74, ZNF75D, ZNF772, ZNF789, ZNF805, ZNF823, ZNF85, ZNF90, ZSCAN20, ZSCAN29, ZSCAN31, ZWILCH, ZYG11B

Column: 13073_2016_339_MOESM3_ESM.xls-MITF__SURVIVAL-hugo_id
Genes (226): ACAN, ACSL5, ADAM15, ADGRD1, AGO1, AKAP19, ALDH1L2, ALPL, AMPD3, ANGPT2, APC2, APOL4, ARFIP2, ARHGAP15, ARHGAP25, ARHGAP30, ARHGAP4, ARHGAP45, ARHGEF10L, ARHGEF15, ARHGEF6, ARMCX2, ATG10, ATP2A1, B3GNT5, BIN2, BRSK1, BTK, C12orf76, CA12, CABYR, CARNS1, CCDC171, CCDC88B, CD300A, CD48, CD72, CD84, CD86, CDK14, CENATAC, CEP15, CHRNA10, CLEC4A, CLHC1, CNTNAP3, COL13A1, CSF3R, CTCFL, CYBB, CYP27B1, CYTH4, DEF6, DENND1C, DHCR7, DHRS13, DIO2, DNAI4, DNM3, DOCK2, DRAM2, E2F5, EBF1, EDA2R, EDN1, EFCAB11, EGFLAM, EGR3, EMB, EMID1, EPHB2, F10, FAM216A, FAM78B, FBLN7, FBXO43, FCGR3A, FCHO1, FCHSD2, FGD2, FGR, FOLR2, GAB3, GALNT15, GATA2, GBP5, GK, GRAP2, GTF2IRD2B, HAS3, HEYL, HOXB6, HRH1, HSPA1L, IKZF1, IL10RA, IL15RA, IL1RN, IL20RB, IL2RG, IL32, IL33, IRF8, ITGA2, ITGAL, ITGB2, ITGB7, KCNK7, KIF6, KLC3, KRT10, LAG3, LAIR1, LCK, LDLRAD4, LILRB2, LILRB4, LIMS1, LYNX1, LYPD5, LYSMD4, MAP3K9, MAPK7, MED4, MIGA1, MMP19, MOXD1, MRPL42, MSR1, MTRR, MVB12B, MYBL1, MYO1G, NCF2, NCKAP1L, NME6, ODAD1, OSBP2, P2RY6, PDCD1LG2, PDE9A, PIK3R5, PLCB1, PLEKHG4, PSAT1, PSD4, PSTPIP1, PTGIS, PTK2B, PTPN6, PTPN7, RARB, RASGEF1B, RASGRP2, RASGRP3, RASGRP4, RGS19, RIPK3, RMI1, RNF150, RNF182, RPS6KA1, SANBR, SARDH, SASS6, SCIMP, SCML1, SCNN1D, SECTM1, SEMA4A, SEPTIN1, SFR1, SIGLEC1, SIGLEC10, SLC15A2, SLC26A4, SLC6A12, SLC8A1, SLC9A5, SLFN11, SPIN2B, SRGAP3, STMN1, SYK, SYNE3, TAGAP, TBC1D10C, TBXAS1, TEK, TGFBRAP1, TMEM176B, TMEM45A, TMEM79, TNFAIP8, TNFRSF1B, TOP3B, TRAF1, TRAF3IP3, TRMT10A, TRPM2, TRPS1, TRPV1, TRPV4, U2SURP, USHBP1, VAV1, VMO1, VSIG4, WDR73, ZAP70, ZFYVE28, ZIK1, ZMYND10, ZNF197, ZNF2, ZNF256, ZNF341, ZNF385A, ZNF431, ZNF484, ZNF521, ZNF570, ZNF607, ZNF74, ZNF823, ZNF880
